Paper: PMC10658230
Gene lists read by software from the paper's tables and supplementary files (Rummagene). Names were converted to human gene symbols, whatever the organism studied; row order is not kept.

Column: main.nxml--Antigens
Caption: function (serum Cr 0.6 mg/dl of those with available data). Of the 127 patients, **4**  Biopsy characteristics by antigen (validation cohort)PLA2RTHSD7AEXT1/2NELL1SEMA3BHTRA1NCAM1Unknown
Genes (5): NCAM1 NELL1 PLA2R1 SEMA3B THSD7A

Column: main.nxml--Antigen
Caption: function (serum Cr 0.6 mg/dl of those with available data). Of the 127 patients, **4**  Biopsy characteristics by antigen (validation cohort)PLA2RTHSD7AEXT1/2NELL1SEMA3BHTRA1NCAM1Unknown
Genes (6): HTRA1 NCAM1 NELL1 PLA2R1 SEMA3B THSD7A
